Source: Rummagene, which extracts columns of genes from supplementary tables. Genes are given as human symbols even where the study used another organism, and not in the table's order.

Genes (23): IFNG LTF CAMP CXCL5 POU2AF1 IL21R ENTPD1 CD33 PTGS2 CEACAM6 BAGE CD79A CCR7 FCGR1A ARG2 LCN2 IL11RA IRF5 PLAUR CEACAM8 CD160 SIGLEC1 CXCL10
Column: 277_2025_Article_6514.nxml-Table_4-Differences_in_gene_expression_in_relapse_patients_compared_with_non-relapse_patients_at_the_time_of_TKI_discontinuation

Paper: PMC12432021
